Paper: PMC7801436 (part 1 of 2)
Gene lists read by software from the paper's tables and supplementary files (Rummagene). Names were converted to human gene symbols, whatever the organism studied; row order is not kept.

Column: 41467_2020_20509_MOESM7_ESM.xlsx-C_-_DIA_diGly_5_FDR-Genes
Caption: pro-inflammatory properties of TNF are heavily regulated by dynamic ubiquitination of its receptor-signaling complex (RSC)33,3**4**  Supplementary Data 4
Genes (945): AARS1 AATF ABCD3 ABCE1 ABHD2 ABRAXAS1 ACACA ACSL4 ACTL6A ACTN1 ACTR2 ACTR3 ADAM10 AFF1 AFF4 AHCY AHNAK AIP AJUBA AKR1B1 ALCAM ALDH1B1 ALDOA ALYREF AMD1 AMFR AMOTL2 AMPD2 ANAPC5 ANP32A ANTXR1 ANXA1 ANXA2 ANXA5 ANXA7 AP2M1 APBB1 APLP2 APOL2 ARCN1 ARHGAP29 ARHGDIA ARIH1 ARPC2 ATG12 ATG9A ATL3 ATP1A1 ATP2A2 ATP2B1 ATP6V0D1 ATR ATXN10 ATXN3 AUP1 AXL BABAM2 BAG2 BAX BCAP31 BCAT1 BCCIP BCL2L1 BCLAF1 BDH2 BEX4 BIRC2 BIRC6 BMPR2 BOK BRAP BRCC3 BROX BSG BUD23 BZW1 C18orf32 C5orf15 CACYBP CAD CADM4 CANX CARS1 CAV1 CAVIN1 CBR1 CBX1 CBX3 CBX5 CCDC138 CCDC14 CCDC47 CCDC50 CCNB1 CCND1 CCND2 CCT3 CCT5 CCT6A CCT7 CCT8 CD44 CD46 CDC16 CDC34 CDC42 CDC45 CDC50A CDK1 CDK5RAP3 CENPQ CEP131 CFAP36 CFDP1 CFL1 CHERP CHIC1 CHMP1A CHMP2A CHORDC1 CHTOP CLASP2 CLIC1 CLIC4 CLIP3 CLIP4 CLP1 CLPTM1L CLTA CMIP CNDP2 CNN2 CNN3 CNP COG4 COMMD3 COMT COPA COPB2 COPG1 COX6B1 CPSF1 CPSF3 CRABP2 CRIM1 CRIPT CS CSDE1 CSNK1D CSNK2B CSPG4 CSRP1 CSTF2 CTBP1 CTDP1 CTNNA1 CTNND1 CTXN1 CUEDC1 CUEDC2 CUL3 CYB5R3 CYFIP1 CYP4F11 CYP51A1 CYRIB CZIB DCAF1 DCAF13 DCAF6 DCAKD DCBLD2 DCTN2 DCUN1D1 DCUN1D5 DDB1 DDOST DDX21 DDX39B DDX3X DDX5 DEK DFFA DHCR24 DHRS7 DHX9 DIP2B DKC1 DNAJA1 DNAJB12 DNAJB2 DNMT1 DPH5 DR1 DRG1 DTX3L DUSP14 DUT DYNC1I2 DYNLL1 EBNA1BP2 EEA1 EEF1A1 EEF1D EEF2 EFNB1 EFR3A EHBP1 EIF1 EIF1AX EIF2S1 EIF2S3 EIF3A EIF3B EIF3E EIF3F EIF3G EIF3H EIF3I EIF3M EIF4A1 EIF4A2 EIF4H EIF5B ELFN1 ELFN2 ELOB ELP3 ENO1 ENO2 ENY2 EPB41L2 EPB41L3 EPB41L5 EPN1 EPN2 EPRS1 EPS15 EPS15L1 ERBIN ESYT1 ETF1 EXOSC4 EXOSC5 EZR FABP5 FADS2 FAIM FAM111A FANCD2 FANCI FARSB FASN FBL FBXO3 FBXW5 FIBP FKBP4 FKBP9 FLII FLNA FLNB FLNC FN3KRP FTO FUNDC2 FURIN FUS FXR1 G3BP1 G3BP2 G6PD GALE GANAB GAPDH GGA1 GGA3 GIGYF2 GJA1 GLYR1 GMNN GNB1 GNG12 GNL3L GOLGA4 GOLGA7 GOLGB1 GPI GRB2 GSTP1 GTF2B GTF3C1 GTF3C2 H1-0 H1-10 H1-4 H2AC21 H2AX H2BC5 H3C1 H4C1 HACL1 HADHA HAX1 HBS1L HDGF HDGFL3 HEATR1 HERC2 HGS HIF1A HJURP HK1 HLTF HM13 HMGB1 HMGB2 HMGN1 HMGN2 HMOX1 HMOX2 HNRNPA1 HNRNPH1 HNRNPK HNRNPL HNRNPM HNRNPR HNRNPU HRH1 HSBP1 HSP90AA1 HSP90AB1 HSPA4 HSPA8 HSPB1 HSPBAP1 HSPD1 HSPH1 HUWE1 IARS1 IARS2 IKBKG IL18 ILDR2 ILRUN IMPDH2 INPPL1 INTS7 IPO4 IPO7 IQGAP1 IRF2BPL ITGA3 ITGA5 ITGB1 ITM2B ITM2C JAG1 JKAMP KCTD2 KCTD5 KHSRP KIF23 KIF2C KIF5B KLF10 KLHL25 KRAS KRT17 L3MBTL2 LANCL1 LAPTM4A LARP4 LASP1 LDHB LGALS1 LIN7C LMAN2 LMNA LMNB1 LMNB2 LRR1 LRRC3 LRRC41 LSG1 LSM14B LSP1 MACO1 MACROH2A1 MACROH2A2 MAD2L1 MAGEA1 MAGEB2 MAGED1 MAGED2 MAGED4 MAP1B MAP3K7 MAP4 MAPKAPK3 MAPRE1 MATR3 MBOAT7 MCAM MCL1 MCM3 MCM4 MCM7 MDH1 MDM2 MED10 MED18 MELK MFN1 MFSD1 MIB1 MIF MKI67 MLLT11 MOAP1 MORC2 MORF4L1 MORF4L2 MPZL1 MRPL43 MRPL53 MSH2 MSH6 MSMO1 MSN MTA2 MTCL2 MTHFD1 MTURN MVP MXRA8 MYC MYH9 MYL12B MYL9 NAA10 NAP1L1 NAP1L2 NAP1L4 NAPEPLD NASP NCAM1 NCAPD2 NCKAP1 NDC80 NDFIP2 NDUFC2 NEDD4L NEDD8 NEK2 NFATC2IP NFE2L1 NFKB1 NFKBIE NFX1 NGLY1 NIBAN2 NOAZFP NOL11 NONO NOP56 NOP58 NPEPPS NRDC NSA2 NSF NSFL1C NTPCR NUDC NUDT21 NUMA1 NUP155 NUP188 NUP93 NUSAP1 OCIAD2 OCLN OCRL ODF2L OGFR ORC1 ORMDL3 OSBPL9 OTUB1 OTUD5 OTUD6B P4HB PABPC1 PACSIN3 PAFAH1B1 PAICS PAK1 PALM2AKAP2 PANX1 PAPSS1 PARPBP PBDC1 PBK PCBP1 PCDHB5 PCLAF PCM1 PCNA PCNX3 PDGFRB PDIA3 PDIA6 PEA15 PEX14 PEX19 PFDN1 PFDN5 PFN1 PGK1 PGRMC1 PHF2 PHIP PHYH PIK3C2B PIM1 PIP5K1A PKM PKN2 PKP2 PKP4 PLCD3 PLD3 PLEC PLIN3 PLK1 PLSCR1 PNMA1 PNMA2 POGK POLA2 POLD1 POLD2 POLE3 POLR2A POLR2F POP7 POTEF PPAT PPDPF PPM1G PPP1CB PPP1CC PPP2CB PPP2R1A PRAME PRC1 PRDX1 PRIM2 PRKAA1 PRKDC PSMA2 PSMA3 PSMA4 PSMB1 PSMB2 PSMB3 PSMB4 PSMC1 PSMC2 PSMC3 PSMC5 PSMC6 PSMD1 PSMD2 PSMD3 PSMD7 PSMD8 PSMD9 PSME2 PSMG2 PSMG3 PTGES2 PTGES3 PTMA PTP4A2 PTPRF PURB RAB11B RAB13 RAB1A RAB22A RAB3B RAB3GAP1 RAB5C RAB7A RABGEF1 RAC1 RACGAP1 RACK1 RAD18 RAD21 RAD23B RAF1 RANBP1 RARS1 RBBP4 RBCK1 RBMS1 RBMX RCC2 RDX REST RFC1 RFK RFPL4A RGPD8 RHOA RHOC RIOK3 RIPK1 RMND5A RNF114 RNF122 RNF13 RNF146 RNF150 RNF166 RNF168 RNF185 RNF216 RNF220 RNF31 RNF5 RPA1 RPL10 RPL11 RPL13 RPL13A RPL14 RPL18A RPL19 RPL23 RPL24 RPL26 RPL27 RPL29 RPL30 RPL36A RPL4 RPL5 RPL6 RPL7 RPL7A RPL8 RPL9 RPLP0 RPLP2 RPN1 RPS10 RPS11 RPS13 RPS2 RPS20 RPS21 RPS24 RPS27A RPS3 RPS3A RPS4X RPS5 RPS7 RPS9 RRM2B RRP36 RTCB RTRAF RUNX1 S100A11 SALL2 SAP30BP SAR1A SBDS SC5D SCD SCP2 SCRIB SDC4 SEC11A SEC14L1 SEC22B SEC61A1 SEC62 SERBP1 SERPINH1 SET SF3A2 SF3B1 SFN SFPQ SGMS2 SGPL1 SGTB SH3BGRL3 SH3BP5 SH3GL1 SH3GLB1 SH3PXD2A SHARPIN SIRPA SKP1 SLC16A1 SLC19A1 SLC1A3 SLC1A4 SLC1A5 SLC20A1 SLC25A17 SLC29A1 SLC2A1 SLC2A3 SLC30A1 SLC38A2 SLC3A2 SLC43A1 SLC43A3 SLC5A3 SLC5A6 SLC6A6 SLC6A9 SLC7A1 SLC7A11 SLC7A5 SMARCD1 SMARCD2 SMC1A SMC3 SMIM14 SMPD4 SMU1 SNAPC1 SND1 SNRNP200 SNRPA1 SNRPC SNRPD3 SNRPG SOD1 SOX9 SPART SPCS2 SPRTN SQLE SREBF1 SRI SRM SRP14 SRP54 SRP72 SRPRB SRSF1 SRSF3 SRSF6 SRSF7 SRSF9 SSB SSRP1 ST13 STAM STAM2 STAMBP STAT2 STAT3 STEAP3 STIP1 STMN1 STT3A STX3 STX7 SUB1 SUGT1 SUMO2 SUMO3 SUN1 SURF4 SYNPO TAB2 TAF13 TAGLN2 TARS1 TAX1BP1 TBC1D23 TBCA TBCB TBK1 TBL2 TCEAL4 TCF25 TDP2 TERF1 TFAM TFRC TGFBR2 THOC3 TIAL1 TIMM10 TJP1 TK1 TKT TM7SF3 TMA7 TMCO1 TMEM106B TMEM109 TMEM165 TMEM230 TMEM51 TMEM87A TMPO TMSB10 TMSB4X TMX2 TNFAIP1 TNFRSF10B TNFRSF1A TNIP1 TOLLIP TOM1 TOM1L2 TOMM70 TOP2A TPD52L2 TPI1 TPM1 TPM2 TPM3 TPR TPT1 TRA2A TRAF2 TRAF6 TRAPPC4 TRAPPC5 TRIM13 TRIM25 TRIM28 TRIM32 TRIM33 TRIM44 TRIP12 TSG101 TSN TTYH3 TUBA1B TUBA1C TUBB4B TUBB6 TXNL1 TYMS UBA1 UBA3 UBA6 UBAP1 UBASH3B UBE2E1 UBE2F UBE2G1 UBE2J1 UBE2K UBE2M UBE2N UBE2O UBE2R2 UBE2S UBE2V2 UBE2Z UBE3A UBFD1 UBL5 UBL7 UBQLN1 UBR4 UBR5 UBXN1 UBXN2A UCHL5 UFD1 UHRF1 UIMC1 UNC45A UNC5B UPF1 UROD USF2 USP13 USP14 USP16 USP24 USP25 USP3 USP34 USP5 USP7 USP9X UTP6 VANGL1 VAPA VAPB VASN VAT1 VCL VCP VCPIP1 VIM VLDLR VPS26A VPS39 VPS41 VPS4B VRK2 VTI1B WAPL WBP1L WDR1 WDR6 WDR74 WDR77 WRNIP1 WWP1 XAGE1A XPC XPO1 XRCC5 XRCC6 YBX1 YWHAB YWHAG YWHAZ ZC3H14 ZFYVE16 ZMAT2 ZNF451 ZNF460 ZNF706 ZPR1 ZZEF1

Column: 41467_2020_20509_MOESM7_ESM.xlsx-D_-_DIA_diGly_1_FDR-Genes
Caption: pro-inflammatory properties of TNF are heavily regulated by dynamic ubiquitination of its receptor-signaling complex (RSC)33,3**4**  Supplementary Data 4
Genes (375): AATF ACTR2 ACTR3 AFF1 AHNAK AMPD2 ANXA1 AP2M1 ATP1A1 ATR ATXN3 AUP1 AXL BABAM2 BAX BCL2L1 BEX4 BIRC2 BMPR2 BRAP BRCC3 BROX BSG BUD23 C5orf15 CADM4 CARS1 CAVIN1 CBX1 CBX3 CBX5 CCDC14 CCDC47 CCDC50 CCND1 CCND2 CCT3 CCT6A CD44 CD46 CDC42 CDC50A CEP131 CHIC1 CLIC1 CLIP3 CLPTM1L CMIP CNN3 COPA COPG1 COX6B1 CRABP2 CSNK2B CSRP1 CTNND1 CTXN1 CUEDC1 CUEDC2 CYRIB DCAF13 DCBLD2 DDB1 DDOST DFFA DNAJA1 DNAJB2 DNMT1 DRG1 DYNC1I2 EBNA1BP2 EEF1A1 EEF2 EHBP1 EIF3G EIF3I EIF4A1 EIF4A2 ELFN2 ENY2 EPB41L5 EPN1 EPN2 EPRS1 EPS15 EPS15L1 EXOSC5 FABP5 FAM111A FASN FKBP4 FLNA GGA1 GGA3 GIGYF2 GJA1 GNB1 GNG12 GOLGA7 GPI GTF2B GTF3C1 H1-0 H1-4 H2AC21 H2AX H2BC5 H4C1 HBS1L HDGFL3 HGS HIF1A HM13 HMGN2 HNRNPK HNRNPL HNRNPU HSP90AA1 HSP90AB1 HSPA8 HSPB1 HSPH1 HUWE1 IKBKG ILRUN IMPDH2 IRF2BPL ITGA5 ITGB1 ITM2B ITM2C KCTD2 KCTD5 KHSRP KIF23 KIF2C KRT17 LAPTM4A LASP1 LMNA LMNB1 LSM14B MACROH2A2 MAD2L1 MAGEA1 MAGED1 MAP1B MAP3K7 MAP4 MBOAT7 MCM3 MCM7 MDM2 MFN1 MIB1 MIF MLLT11 MPZL1 MRPL43 MSH6 MTA2 MXRA8 MYC MYL12B MYL9 NAP1L1 NAP1L2 NASP NCAM1 NCAPD2 NCKAP1 NDC80 NDFIP2 NEDD4L NEDD8 NEK2 NFKB1 NFKBIE NOAZFP NONO NOP58 NRDC NSFL1C NUDC NUDT21 NUMA1 NUSAP1 OCLN OCRL ODF2L OGFR ORC1 ORMDL3 PAFAH1B1 PAICS PCLAF PCM1 PEA15 PEX14 PEX19 PFN1 PGK1 PHYH PKP4 PLEC PLIN3 PNMA1 POLD1 POLR2F POTEF PPDPF PPM1G PRAME PRC1 PRIM2 PSMA4 PSMB4 PSMC1 PSMC2 PSMC6 PSMD1 PSMD2 PSMD7 PSMD9 PTPRF RAB3B RAB5C RAC1 RAD18 RAD23B RBMX RDX RFK RIOK3 RIPK1 RMND5A RNF13 RNF146 RNF150 RNF168 RNF220 RNF31 RNF5 RPL10 RPL11 RPL24 RPL4 RPL6 RPL7A RPLP0 RPS10 RPS2 RPS20 RPS27A RPS3 RPS4X RPS5 RTRAF S100A11 SAR1A SBDS SCP2 SDC4 SEC14L1 SEC62 SFN SH3BGRL3 SHARPIN SKP1 SLC16A1 SLC19A1 SLC1A4 SLC1A5 SLC20A1 SLC29A1 SLC2A1 SLC2A3 SLC38A2 SLC3A2 SLC43A1 SLC43A3 SLC6A6 SLC6A9 SLC7A1 SLC7A11 SLC7A5 SMARCD1 SMARCD2 SMC1A SMIM14 SMPD4 SNAPC1 SNRPA1 SNRPC SPART SQLE SREBF1 SRP72 SRPRB SRSF3 SRSF6 STAM2 STAT2 STMN1 SUGT1 SUMO2 SYNPO TAB2 TAGLN2 TBCA TBCB TCF25 TERF1 TFRC TIMM10 TJP1 TK1 TM7SF3 TMEM230 TMPO TMSB10 TMSB4X TNFRSF10B TNFRSF1A TNIP1 TOLLIP TOM1 TOM1L2 TPD52L2 TPM2 TRAF2 TRAF6 TRIM28 TRIM33 TRIP12 TSN TUBA1B TUBA1C TYMS UBA1 UBA3 UBA6 UBE2F UBE2K UBE2S UBE2V2 UBE2Z UBL5 UBQLN1 UBR5 UBXN1 UFD1 UHRF1 UIMC1 UNC5B UROD USP13 USP5 USP7 VAPA VCL VIM VTI1B WBP1L WDR74 WDR77 WRNIP1 WWP1 XAGE1A XRCC6 YBX1 ZC3H14 ZFYVE16 ZNF451 ZPR1

Column: 41467_2020_20509_MOESM7_ESM.xlsx-G_-_DDA_diGly_5_FDR-Gene_names
Caption: pro-inflammatory properties of TNF are heavily regulated by dynamic ubiquitination of its receptor-signaling complex (RSC)33,3**4**  Supplementary Data 4
Genes (369): ACBD6 ACTN1 ACTR3 ADAM10 AFF4 AHNAK AKAP11 ALCAM ALDH3B1 ALYREF ANXA5 ANXA7 APLF APOBEC3C ARHGDIA ASXL2 ATL3 ATXN3 AXL BAG2 BCAP31 BIRC2 BLZF1 BMPR2 BMS1 BRAP BUD23 BUD31 C18orf32 C5orf15 CADM4 CAPRIN1 CBX1 CBX3 CBX6 CCDC50 CCND1 CCT6A CD44 CD46 CDC42EP4 CDC50A CDIP1 CDK5RAP3 CEP131 CFAP36 CHORDC1 CLIP3 CLNS1A CLPTM1L CLTA CNBP CNN3 COPG1 COX6B1 CUEDC1 CUEDC2 CYRIB DERA DFFA DNAJA1 DNAJB2 DPY30 DRG1 DYNC1I2 DZIP3 EBNA1BP2 EEF2 EHBP1 EIF3A EIF3G EIF3I EIF3K EIF3M EIF4G1 ENO1 EPB41L2 EPB41L3 EPN1 EPN2 EPS15 ERCC4 EXOSC4 F2R FABP5 FAIM FAM111A FASN FEN1 FKBP4 FLNA FLNC FN3KRP GCN1 GGA3 GIGYF2 GIPC1 GJA1 GNG12 GOLGA7 GOLGB1 GRB2 GTF2I H1-1 H1-2 H1-4 H4C1 HACD2 HBS1L HDGF HGS HIF1A HM13 HMGN2 HNRNPA3 HNRNPK HNRNPL HNRNPU HSPA4 HSPA5 HSPA8 HSPD1 HUWE1 IFNGR1 IK IKBKG IL18 IMPDH2 INPPL1 INTS14 INTS7 IQGAP3 ITGA3 ITM2B JAG1 JOSD1 KCNK1 KHSRP KIF5B KIRREL1 LAPTM4A LASP1 LMNB1 LMNB2 LRP1 LRRN1 LSM14B MACO1 MAGED1 MAGED2 MAPK14 MAPRE1 MBOAT7 MCAM MCM5 MCM7 MDH1 MFN1 MIB1 MKI67 MLLT11 MORF4L1 MPZL1 MTA2 MXRA8 MYH9 NAP1L1 NAP1L4 NAPEPLD NCAPD2 NDC80 NEK2 NOAZFP NSDHL NSFL1C NUCLEOLIN NUP155 NUP85 NUSAP1 OCLN ODR4 OGT PA2G4 PALLD PARP1 PCM1 PDCD5 PDIA4 PEX14 PEX19 PFDN2 PFN1 PGAM1 PGK1 PIBF1 PIK3C2B PKM PLAA PLEC POLD1 POLR2F PPDPF PPIA PPIL1 PPM1G PRAME PSMA1 PSMA2 PSMA3 PSMB2 PSMD1 PSMD2 PSMD3 PSMD7 PSMD9 PTK7 PTPN23 PTPRF PTPRS RAB1A RAB22A RAB3GAP1 RABGEF1 RAD18 RAD23B RCCD1 RDX RFC1 RHOA RHOBTB3 RIPK1 RNF13 RNF166 RNF31 RNF5 RP2 RPL11 RPL18A RPL24 RPL29 RPL30 RPL4 RPL6 RPL7 RPL7A RPL8 RPLP2 RPS15A RPS20 RPS21 RPS27A RPS3 RPS3A RPS7 RRP15 RTRAF SAE1 SAP30BP SDC4 SERBP1 SERF2 SF3B1 SF3B6 SFN SFSWAP SH3BGRL3 SH3PXD2A SKP1 SLC12A4 SLC1A3 SLC20A1 SLC29A1 SLC2A1 SLC2A3 SLC38A2 SLC3A2 SLC43A3 SLC5A3 SLC6A9 SLC7A5 SMC1A SMC3 SMPD4 SNAP29 SNAPC1 SNRPB2 SNRPG SNX2 SPART SQLE SRP54 SRP72 SRSF3 SRSF6 STAM STAM2 STIP1 STXBP3 SUMO2 SYNCRIP TACC1 TARDBP TARS1 TBCA TBCB TCF25 TERF2IP TFAM TFRC TIMM10 TK1 TLN2 TMEM106B TMOD3 TMPO TMSB4X TNFAIP1 TNFRSF10B TNIP1 TOM1 TOP2A TOPORS TOR1AIP2 TP53 TPI1 TRAF2 TRIM28 TRIM44 TRIM65 TRIP12 TSN TTYH3 TUBA1C UBA1 UBA3 UBA6 UBE2B UBE2K UBE2S UBE2T UBE2Z UBQLN1 UBXN1 UIMC1 UPF1 USP13 USP14 USP15 USP25 USP33 USP5 VAMP8 VANGL1 VAPA VCL VDAC1 VIM VPS26A WBP1L XPC YBX1 YBX3 YKT6 ZC3H14 ZFAND2B ZFAND6 ZFYVE16 ZNF451 ZPR1

Column: 41467_2020_20509_MOESM7_ESM.xlsx-H_-_DDA_diGly_1_FDR-Gene_names
Caption: pro-inflammatory properties of TNF are heavily regulated by dynamic ubiquitination of its receptor-signaling complex (RSC)33,3**4**  Supplementary Data 4
Genes (84): AFF4 AHNAK ALYREF ASXL2 BIRC2 BMPR2 BRAP CBX1 CBX6 CCDC50 CD46 CEP131 CLTA CNN3 COPG1 CUEDC1 EIF3A EIF3G FKBP4 FN3KRP H1-2 HGS HIF1A HMGN2 IKBKG IL18 IMPDH2 INTS7 ITGA3 KCNK1 LRRN1 LSM14B MACO1 MAGED1 MIB1 MLLT11 MORF4L1 MPZL1 MTA2 NAP1L1 NSFL1C PA2G4 PCM1 PEX14 PFN1 PGK1 PLAA PPIL1 PSMA2 PSMD1 RAD18 RAD23B RFC1 RHOA RIPK1 RNF31 RNF5 RPL29 RPS15A SLC2A1 SLC7A5 SNRPB2 SPART SQLE SRP54 SRSF3 STAM STAM2 TBCB TERF2IP TFRC TMSB4X TNIP1 TRAF2 TRIM28 TTYH3 TUBA1C UBXN1 VCL VIM XPC ZC3H14 ZNF451 ZPR1

Column: 41467_2020_20509_MOESM7_ESM.xlsx-I_-_Protein_lists_enrichment-DDA_5_FDR_upregulated
Caption: pro-inflammatory properties of TNF are heavily regulated by dynamic ubiquitination of its receptor-signaling complex (RSC)33,3**4**  Supplementary Data 4
Genes (29): AHNAK ARHGDIA BIRC2 CCND1 EIF2S3 EIF3A ERCC4 GIGYF2 GTF2I HSPA5 IFNGR1 IKBKG MCM5 MFN1 PDIA4 PGAM1 PSMA1 RHOBTB3 RIPK1 RNF31 RPL11 RRP15 SFSWAP SNAP29 SNRPB2 TNIP1 TPI1 TRAF2 VAPA

Column: 41467_2020_20509_MOESM7_ESM.xlsx-I_-_Protein_lists_enrichment-DIA_5_FDR_upregulated
Caption: pro-inflammatory properties of TNF are heavily regulated by dynamic ubiquitination of its receptor-signaling complex (RSC)33,3**4**  Supplementary Data 4
Genes (208): ABCE1 AIP AJUBA ALDH1B1 ALDOA ANXA2 ANXA5 ARHGDIA ATP2B1 ATP6V0D1 BIRC2 BZW1 CACYBP CANX CCND1 CCND2 CCT3 CCT5 CCT7 CDC16 CFDP1 CLASP2 CLIP4 CLTA CNDP2 CNP COMT CRIPT CS CTDP1 CUL3 CYFIP1 CYP2D6 DCAF13 DDB1 DDX21 DDX3X DDX5 DEK DHCR24 DYNLL1 EEF1A1 EEF2 EIF1AX EIF3CL EIF5B ELFN2 ENO1 EPB41L2 ERBIN ETF1 FANCD2 FBL FLII FLNA FLNB FLNC FTO GIGYF2 GNL3L GOLGA4 GTF3C2 HADHA HEATR1 HJURP HMGB1 HSBP1 HSP90AB1 HSPD1 HSPH1 IARS1 IARS2 IKBKG IMPDH2 IPO4 KHSRP KIF23 KRT17 L3MBTL2 LARP4 MAP3K7 MAPKAPK3 MFN1 MKI67 MORC2 MSH2 MSH6 MSN MT1G MTHFD1 NFE2L1 NFKB1 NFKBIE NGLY1 NOP56 NSF NUP155 OSBPL9 P4HB PAK1 PAPSS1 PBK PCBP1 PCDHB5 PCNX3 PDIA3 PDIA6 PELI2 PFN1 PGRMC1 PKM PLCD3 PLEC POLR2A PPAT PPP1CB PRAME PRDX1 PRIM2 PRKDC PSMC6 PSMD3 RAB1A RAC1 RAD21 RAF1 RBCK1 REST RIPK1 RMND5A RNF122 RNF216 RNF31 RPL14 RPL27 RPL36A RPL4 RPL5 RPL7A RPN1 RPS11 RPS13 RPS17 RPS21 RPS24 RPS27A RPS3A RPS4X RPS7 RPS9 RRM2B RRP36 SALL2 SAR1A SEPTIN10 SEPTIN7 SHARPIN SLC25A17 SMARCD2 SMC3 SPART SPCS2 SRM SRP54 SRSF1 SRSF9 SSRP1 STAT2 STAT3 STT3A STX3 TAB2 TAX1BP1 TBK1 TBL2 TKT TMA7 TMCO1 TMEM51 TNFRSF1A TNIP1 TOP2A TPI1 TPR TRA2A TRAF2 TRAF6 TRIM13 TRIM25 TRIP12 UBE2O USP13 USP24 USP3 USP5 UTP6 VCP VCPIP1 VPS39 VPS41 VRK2 WAPL WDR6 XPC XPO1 ZMAT2 ZNF706 ZZEF1

Column: 41467_2020_20509_MOESM7_ESM.xlsx-M_-_Protein_lists_enrichment-DDA_5_FDR_downregulated
Caption: pro-inflammatory properties of TNF are heavily regulated by dynamic ubiquitination of its receptor-signaling complex (RSC)33,3**4**  Supplementary Data 4
Genes (381): ACBD6 ACTB ACTN1 ACTR3 ADAM10 AFF4 AHNAK AKAP11 ALCAM ALDH3B1 ALYREF ANXA2 ANXA5 ANXA7 APLF APOBEC3C ASXL2 ATL3 ATP1A1 ATXN3 AXL BAG2 BAG6 BCAP31 BLZF1 BMPR2 BMS1 BRAP BUD23 BUD31 C18orf32 C5orf15 CADM4 CALM2 CAPRIN1 CBX1 CBX3 CBX6 CCDC50 CCT6A CD44 CD46 CDC42EP4 CDC50A CDIP1 CDK5RAP3 CEP131 CFAP36 CHORDC1 CLIP3 CLNS1A CLPTM1L CLTA CNBP CNN3 COPG1 COX6B1 CUEDC1 CUEDC2 CYRIB DDX39A DERA DFFA DNAJA1 DNAJB2 DPY30 DRG1 DYNC1I2 DZIP3 EBNA1BP2 EEF1A1 EEF2 EHBP1 EIF3A EIF3G EIF3I EIF3K EIF3M EIF4G1 ENO1 EPB41L2 EPB41L3 EPN1 EPN2 EPS15 EXOSC4 F2R FABP5 FAIM FAM111A FAM50A FASN FEN1 FKBP4 FLNA FLNC FN3KRP GCN1 GGA3 GIPC1 GJA1 GNG12 GOLGA7 GOLGB1 GRB2 H1-1 H1-2 H1-4 H2AZ2 H2BC11 H2BC3 H3-3B H3C1 H4C1 HACD2 HBS1L HDGF HGS HIF1A HM13 HMGA1 HMGB1 HMGN2 HNRNPA3 HNRNPK HNRNPL HNRNPU HSPA4 HSPA8 HSPD1 HUWE1 IK IL18 IMPDH2 INPPL1 INTS14 INTS7 IQGAP3 ITGA3 ITM2B JAG1 JOSD1 KCNK1 KHSRP KIF5B KIRREL1 KLF13 LAPTM4A LASP1 LMNB1 LMNB2 LRP1 LRRN1 LSM14B MACO1 MAGED1 MAGED2 MAPK14 MAPRE1 MARCHF7 MBOAT7 MCAM MCM7 MDH1 MIB1 MKI67 MLLT11 MORF4L1 MPZL1 MTA2 MXRA8 MYH9 MYL12A NAP1L1 NAP1L4 NAPA NAPEPLD NCAPD2 NDC80 NEDD8 NEK2 NME1 NOAZFP NOMO3 NSDHL NSFL1C NUCLEOLIN NUP155 NUP85 NUSAP1 OCLN ODR4 OGT PA2G4 PALLD PARP1 PCM1 PDCD5 PEX14 PEX19 PFDN2 PFN1 PGK1 PIBF1 PIK3C2B PKM PKP4 PLAA PLEC POLD1 POLR2F POTEE PPDPF PPIA PPIL1 PPM1G PPP1CC PRAME PSMA1 PSMA2 PSMA3 PSMB2 PSMD1 PSMD2 PSMD3 PSMD7 PSMD9 PTK7 PTPN23 PTPRF PTPRS RAB1A RAB22A RAB3GAP1 RABGEF1 RAD18 RAD23B RBMX RCCD1 RDX RFC1 RHOA RNF13 RNF166 RNF5 RP2 RPL10 RPL11 RPL18A RPL24 RPL29 RPL30 RPL4 RPL6 RPL7 RPL7A RPL8 RPLP2 RPS15A RPS20 RPS21 RPS27A RPS3 RPS3A RPS7 RTRAF SAE1 SAFB2 SAP30BP SDC4 SEPTIN7 SERBP1 SERF2 SF3B1 SF3B6 SFN SH3BGRL3 SH3PXD2A SKP1 SLC12A4 SLC1A3 SLC20A1 SLC29A1 SLC2A1 SLC2A3 SLC38A2 SLC3A2 SLC43A3 SLC5A3 SLC6A9 SLC7A5 SMC1A SMC3 SMPD4 SNAPC1 SNRPG SNX2 SPART SQLE SRP54 SRP72 SRSF3 SRSF6 ST13 STAM STAM2 STIP1 STXBP3 SUMO2 SYNCRIP TACC1 TARDBP TARS1 TBCA TBCB TCF25 TERF2IP TFAM TFRC TIMM10 TK1 TLN2 TMEM106B TMOD3 TMPO TMSB4X TNFAIP1 TNFRSF10B TOM1 TOP2A TOPORS TOR1AIP2 TP53 TRIM28 TRIM44 TRIM65 TRIP12 TSN TTYH3 TUBA1B TUBA1C TUBB UBA1 UBA3 UBA6 UBB UBE2B UBE2F UBE2K UBE2S UBE2T UBE2Z UBQLN1 UBQLN2 UBXN1 UIMC1 UPF1 USP13 USP14 USP15 USP25 USP33 USP5 VAMP8 VANGL1 VAPA VCL VDAC1 VIM VPS26A WBP1L XPC YBX1 YBX3 YKT6 ZC3H14 ZFAND2B ZFAND6 ZFYVE16 ZNF451 ZPR1

Column: 41467_2020_20509_MOESM7_ESM.xlsx-M_-_Protein_lists_enrichment-DIA_5_FDR_downregulated
Caption: pro-inflammatory properties of TNF are heavily regulated by dynamic ubiquitination of its receptor-signaling complex (RSC)33,3**4**  Supplementary Data 4
Genes (818): AARS1 AATF ABCD3 ABHD2 ABRAXAS1 ACACA ACSL4 ACTB ACTL6A ACTN1 ACTR2 ACTR3 ADAM10 AFF1 AFF4 AHCY AHNAK AKR1B1 ALCAM ALDOA ALYREF AMD1 AMFR AMOTL2 AMPD2 ANAPC5 ANP32A ANTXR1 ANXA1 ANXA2 ANXA5 ANXA7 AP2M1 APBB1 APLP2 APOL2 ARCN1 ARHGAP29 ARIH1 ARPC2 ARPIN-AP3S2 ATG12 ATG9A ATL3 ATP1A1 ATP2A2 ATR ATXN10 ATXN3 AUP1 AXL BABAM2 BAG2 BAG6 BAX BCAP31 BCAT1 BCCIP BCL2L1 BCLAF1 BDH2 BEX4 BIRC6 BMPR2 BOK BRAP BRCC3 BROX BSG BUD23 C18orf32 C5orf15 CAD CADM4 CALM2 CANX CARS1 CAV1 CAVIN1 CBR1 CBX1 CBX3 CBX5 CCDC138 CCDC14 CCDC47 CCDC50 CCNB1 CCT3 CCT6A CCT8 CD44 CD46 CDC34 CDC42 CDC45 CDC50A CDK1 CDK5RAP3 CENPQ CEP131 CFAP36 CFL1 CHERP CHIC1 CHMP1A CHMP2A CHORDC1 CHTOP CLIC1 CLIC4 CLIP3 CLP1 CLPTM1L CMIP CNN2 CNN3 COG4 COMMD3 COPA COPB2 COPG1 COX6B1 CPSF1 CPSF3 CRABP2 CRIM1 CSDE1 CSNK1D CSNK2B CSPG4 CSRP1 CSTF2 CTBP1 CTNNA1 CTNND1 CTXN1 CUEDC1 CUEDC2 CYB5R3 CYFIP1 CYP4F11 CYP51A1 CYRIB CZIB DCAF1 DCAF6 DCAKD DCBLD2 DCTN2 DCUN1D1 DCUN1D5 DDB1 DDOST DDX39B DFFA DHCR24 DHRS7 DHX9 DIP2B DKC1 DNAJA1 DNAJB12 DNAJB2 DNMT1 DPH5 DR1 DRG1 DTX3L DUSP14 DUT DYNC1I2 EBNA1BP2 EEA1 EEF1A1 EEF1D EEF2 EFNB1 EFR3A EHBP1 EIF1 EIF2S1 EIF2S3 EIF3A EIF3B EIF3E EIF3F EIF3G EIF3H EIF3I EIF3M EIF4A1 EIF4A2 EIF4H ELFN1 ELFN2 ELOB ELP3 ENO1 ENO2 ENY2 EPB41L2 EPB41L3 EPB41L5 EPN1 EPN2 EPRS1 EPS15 EPS15L1 ESYT1 EXOSC4 EXOSC5 EZR FABP5 FADS2 FAIM FAM111A FANCI FARSB FASN FBXO3 FBXW5 FIBP FKBP4 FKBP9 FLNA FLNB FLNC FN3KRP FUNDC2 FURIN FUS FXR1 G3BP1 G3BP2 G6PD GALE GANAB GAPDH GGA1 GGA3 GIGYF2 GJA1 GLYR1 GMNN GNB1 GNG12 GOLGA7 GOLGB1 GPI GRB2 GSTP1 GTF2B GTF2H2 GTF3C1 H1-0 H1-10 H1-4 H2AC21 H2AX H2BC12 H2BC5 H3C1 H4C1 HACL1 HAX1 HBS1L HDGF HDGFL3 HERC2 HGS HIF1A HK1 HLTF HM13 HMGB1 HMGB2 HMGN1 HMGN2 HMOX1 HMOX2 HNRNPA1 HNRNPH1 HNRNPK HNRNPL HNRNPM HNRNPR HNRNPU HPCAL1 HRH1 HSP90AA1 HSP90AB1 HSPA1A HSPA4 HSPA8 HSPB1 HSPBAP1 HSPD1 HSPH1 HUWE1 IL18 ILDR2 ILRUN IMPDH2 INPPL1 INTS7 IPO7 IQGAP1 IRF2BPL ITGA3 ITGA5 ITGB1 ITM2B ITM2C JAG1 JKAMP KCTD2 KCTD5 KHSRP KIF23 KIF2C KIF5B KLF10 KLHL25 KRAS KRT17 LANCL1 LAPTM4A LASP1 LDHB LGALS1 LIN7C LMAN2 LMNA LMNB1 LMNB2 LRR1 LRRC3 LRRC41 LSG1 LSM14B LSP1 MACO1 MACROH2A1 MACROH2A2 MAD2L1 MAGEA1 MAGEB2 MAGED1 MAGED2 MAGED4 MAP1B MAP4 MAPRE1 MARCHF6 MATR3 MBOAT7 MCAM MCL1 MCM3 MCM4 MCM7 MDH1 MDM2 MED10 MED18 MELK MFSD1 MIB1 MIF MLLT11 MOAP1 MORF4L1 MORF4L2 MPZL1 MRPL43 MRPL53 MSMO1 MTA2 MTCL2 MTURN MVP MXRA8 MYC MYH9 MYL12B MYL9 NAA10 NAP1L1 NAP1L2 NAP1L4 NAPEPLD NASP NCAM1 NCAPD2 NCKAP1 NDC80 NDFIP2 NDUFC2 NEDD4L NEDD8 NEK2 NFATC2IP NFX1 NGLY1 NIBAN2 NME2 NOAZFP NOL11 NOMO3 NONO NOP58 NPEPPS NRDC NSA2 NSFL1C NTPCR NUDC NUDT21 NUMA1 NUP188 NUP93 NUSAP1 OCIAD2 OCLN OCRL ODF2L OGFR ORC1 ORMDL3 OTUB1 OTUD5 OTUD6B P4HB PABPC1 PACSIN3 PAFAH1B1 PAICS PALM2AKAP2 PANX1 PARPBP PBDC1 PBK PCLAF PCM1 PCNA PDGFRB PEA15 PEX14 PEX19 PFDN1 PFDN5 PFN1 PGK1 PHF2 PHIP PHYH PIK3C2B PIM1 PIP5K1A PKM PKN2 PKP2 PKP4 PLD3 PLEC PLIN3 PLK1 PLSCR1 PNMA1 PNMA2 POGK POLA2 POLD1 POLD2 POLE3 POLR2F POP7 POTEF PPDPF PPM1G PPP1CC PPP2CB PPP2R1A PRAME PRC1 PRDX1 PRKAA1 PSMA2 PSMA3 PSMA4 PSMB1 PSMB2 PSMB3 PSMB4 PSMC1 PSMC2 PSMC3 PSMC5 PSMC6 PSMD1 PSMD2 PSMD3 PSMD7 PSMD8 PSMD9 PSME2 PSMG2 PSMG3 PTGES2 PTGES3 PTMA PTP4A2 PTPRF PURB RAB11B RAB13 RAB1A RAB22A RAB3B RAB3GAP1 RAB5C RAB7A RABGEF1 RAC1 RACGAP1 RACK1 RAD18 RAD23B RANBP1 RARS1 RBBP4 RBM38 RBMS1 RBMX RCC2 RDX RFC1 RFK RFPL4A RGPD8 RHOA RHOC RIOK3 RNF114 RNF13 RNF146 RNF150 RNF166 RNF168 RNF185 RNF220 RNF5 RPA1 RPL10 RPL11 RPL13 RPL13A RPL17 RPL18A RPL19 RPL23 RPL24 RPL26 RPL29 RPL30 RPL36A RPL4 RPL5 RPL6 RPL7 RPL7A RPL8 RPL9 RPLP0 RPLP2 RPS10 RPS17 RPS2 RPS20 RPS27A RPS3 RPS5 RTCB RTRAF RUNX1 S100A11 SAP30BP SAR1A SBDS SC5D SCD SCP2 SCRIB SDC4 SEC11A SEC11C SEC14L1 SEC22B SEC61A1 SEC62 SEPTIN7 SERBP1 SERPINH1 SET SF3A2 SF3B1 SFN SFPQ SGMS2 SGPL1 SGTB SH3BGRL3 SH3BP5 SH3GL1 SH3GLB1 SH3PXD2A SIRPA SKP1 SLC16A1 SLC19A1 SLC1A3 SLC1A4 SLC1A5 SLC20A1 SLC29A1 SLC2A1 SLC2A3 SLC30A1 SLC38A2 SLC3A2 SLC43A1 SLC43A3 SLC5A3 SLC5A6 SLC6A6 SLC6A9 SLC7A1 SLC7A11 SLC7A5 SMARCD1 SMC1A SMIM14 SMPD4 SMU1 SNAPC1 SND1 SNRNP200 SNRPA1 SNRPC SNRPD3 SNRPG SOD1 SOX9 SPART SPRTN SQLE SREBF1 SRI SRP14 SRP54 SRP72 SRPRB SRSF3 SRSF6 SRSF7 SSB ST13 STAM STAM2 STAMBP STEAP3 STIP1 STMN1 STX3 STX7 SUB1 SUGT1 SUMO2 SUMO3 SUN1 SURF4 SYNPO TAF13 TAGLN2 TARS1 TBC1D23 TBCA TBCB TCEAL4 TCF25 TDP2 TERF1 TFAM TFRC TGFBR2 THOC3 TIAL1 TIMM10 TJP1 TK1 TKT TM7SF3 TMEM106B TMEM109 TMEM165 TMEM230 TMEM87A TMPO TMSB10 TMSB4X TMX2 TNFAIP1 TNFRSF10B TNFRSF1A TOLLIP TOM1 TOM1L2 TOMM70 TOP2A TPD52L2 TPM1 TPM2 TPM3 TPT1 TRAPPC4 TRAPPC5 TRIM28 TRIM32 TRIM33 TRIM44 TRIP12 TSG101 TSN TTYH3 TUBA1B TUBA1C TUBB4B TUBB6 TXNL1 TYMS UBA1 UBA3 UBA6 UBAP1 UBASH3B UBE2E1 UBE2F UBE2G1 UBE2J1 UBE2K UBE2M UBE2N UBE2O UBE2R2 UBE2S UBE2V2 UBE2Z UBE3A UBFD1 UBL5 UBL7 UBQLN1 UBR4 UBR5 UBXN1 UBXN2A UCHL5 UFD1 UHRF1 UIMC1 UNC45A UNC5B UPF1 UROD USF2 USP13 USP14 USP16 USP25 USP34 USP5 USP7 USP9X VAMP2 VANGL1 VAPA VAPB VASN VAT1 VCL VCP VCPIP1 VIM VLDLR VPS26A VPS4B VRK2 VTI1B WBP1L WDR1 WDR74 WDR77 WRNIP1 WWP1 XAGE1A XPO1 XRCC5 XRCC6 YBX1 YWHAB YWHAG YWHAZ ZC3H14 ZFYVE16 ZNF451 ZNF460 ZPR1
